Paper: PMC12631847 (part 1 of 6)
Gene lists read by software from the paper's tables and supplementary files (Rummagene). Names were converted to human gene symbols, whatever the organism studied; row order is not kept.

Column: ADVS-12-e02269-s010.docx-3-RAB
Genes (21): AGFG1 RAB10 RAB11B RAB13 RAB14 RAB18 RAB1A RAB1B RAB21 RAB27B RAB2A RAB32 RAB33A RAB34 RAB35 RAB5C RAB6A RAB6C RAB7A RAB8A RAB9A

Column: ADVS-12-e02269-s010.docx-4-Unnamed_1
Genes (12): CALCR RAB13 RAB18 RAB1B RAB21 RAB33A RAB34 RAB35 RAB5C RAB6A RAB7A RAB8A

Column: ADVS-12-e02269-s010.docx-5-Gene_Symbol
Genes (13): CTRL RAB13 RAB18 RAB1B RAB21 RAB34 RAB35 RAB5C RAB6A RAB7A RAB8A TBC1D22A TBC1D22B

Column: ADVS-12-e02269-s007.xlsx-22B_vs_EV-Gene_Name
Genes (1899): AAK1 AARS1 AARS2 ABCD1 ABCE1 ABCF1 ABCF2 ABCF3 ABI1 ABRAXAS2 ACAA2 ACACA ACAD9 ACADVL ACAT1 ACAT2 ACBD3 ACIN1 ACLY ACO2 ACOT13 ACOT2 ACOT7 ACOT9 ACP1 ACSL3 ACSL4 ACTB ACTC1 ACTL6A ACTR2 ACTR3 ADAM9 ADAR ADRM1 ADSL ADSS2 AFAP1 AFDN AFG3L2 AGFG1 AGO2 AGTRAP AHCTF1 AHCY AHCYL1 AHNAK AHNAK2 AHSA1 AIFM1 AIMP1 AIMP2 AIP AK1 AK2 AK4 AKAP1 AKAP12 AKAP13 AKAP8 AKAP8L AKAP9 AKT1S1 ALDH16A1 ALDH18A1 ALDH7A1 ALDH9A1 ALDOA ALDOC ALYREF AMOT AMOTL2 AMPD2 ANK2 ANKFY1 ANKHD1 ANKLE2 ANKRD17 ANKRD28 ANKZF1 ANLN ANP32E ANXA1 ANXA11 ANXA2 ANXA4 ANXA5 ANXA7 AP1G1 AP1M1 AP1M2 AP2A1 AP2B1 AP2M1 AP3B1 AP3D1 AP3M1 AP3S1 APEH APEX1 API5 APIP APLP2 APP APPL1 APRT ARCN1 ARF1 ARF4 ARF5 ARFGEF1 ARFGEF2 ARHGDIA ARHGEF10 ARHGEF12 ARHGEF2 ARID1A ARID1B ARL1 ARL3 ARL6IP4 ARL8A ARPC1B ARPC3 ARPC4 ARPC5 ASAP2 ASCC2 ASNS ASS1 ATAD1 ATAD2 ATAD3A ATAD3B ATG3 ATG4B ATG7 ATL3 ATP13A1 ATP1A1 ATP2A2 ATP2B1 ATP2B4 ATP2C1 ATP5F1A ATP5F1B ATP5F1C ATP5MF ATP5MG ATP5MK ATP5PO ATP6V0D1 ATP6V1A ATP6V1B2 ATP6V1E1 ATP6V1G1 ATRX ATXN10 ATXN2 ATXN2L AURKA AXL BAG3 BAG5 BAG6 BAIAP2 BAIAP2L1 BASP1 BAZ1B BCAP31 BCAR1 BCAS2 BCAT1 BCKDHA BCL3 BCL9L BEGAIN BET1 BID BLM BLVRB BMP2K BOD1L1 BOLA2 BPHL BPNT1 BRAT1 BRIX1 BUB3 BUD23 C5orf24 C8orf33 CACYBP CAD CALD1 CALM2 CALR CAMK2D CAMSAP1 CAND1 CANX CAP1 CAP2 CAPG CAPN1 CAPN2 CAPNS1 CAPRIN1 CAPZA1 CAPZA2 CAPZB CARM1 CARS1 CAST CAT CAV1 CAVIN1 CBL CBLL1 CBR1 CBS CBX3 CBX5 CCAR1 CCAR2 CCDC124 CCDC50 CCDC6 CCDC85C CCDC9 CCNK CCT2 CCT3 CCT4 CCT5 CCT6A CCT7 CCT8 CD151 CD2AP CD2BP2 CD44 CDC123 CDC20 CDC37 CDC40 CDC42 CDC42BPB CDC42EP1 CDC5L CDC73 CDCA2 CDCP1 CDH2 CDK11A CDK12 CDK4 CDK5RAP2 CDK5RAP3 CDK6 CDK9 CDKAL1 CDV3 CEBPB CELF1 CENPF CEP170 CEP97 CFL1 CGAS CGN CHCHD3 CHD4 CHEK1 CHERP CHMP5 CHORDC1 CIAPIN1 CIRBP CISD2 CKAP2L CKAP5 CKB CLASP1 CLASP2 CLIC1 CLIC4 CLINT1 CLIP1 CLNS1A CLPB CLPP CLTA CLTB CLTC CLUH CMAS CMPK1 CMTR1 CNBP CNDP2 CNN2 CNOT1 CNOT12 CNOT2 CNOT3 COBLL1 COIL COLGALT1 COMT COPA COPB1 COPB2 COPE COPG1 COPS2 COPS3 COPZ1 CORO1B CORO1C COTL1 COX20 COXFA4 CPNE3 CPNE8 CPSF6 CPSF7 CPT1A CPVL CRABP2 CREB1 CRIP2 CRK CRKL CROCC CRYZ CS CSDE1 CSE1L CSK CSNK2A2 CSRP1 CSRP2 CSTB CSTF1 CSTF2 CSTF2T CSTF3 CTBP1 CTBP2 CTNNA1 CTNNB1 CTNND1 CTPS1 CTSB CTSD CTTN CUX1 CYFIP1 CYP51A1 CYRIB DAGLB DAP3 DARS1 DARS2 DAZAP1 DBN1 DBNL DCAF13 DCAF7 DCBLD2 DCTN1 DCTN2 DCTN3 DCTN4 DCTPP1 DDB1 DDOST DDRGK1 DDX1 DDX17 DDX19A DDX21 DDX24 DDX27 DDX31 DDX39A DDX39B DDX3X DDX42 DDX46 DDX47 DDX5 DDX52 DDX56 DDX6 DECR1 DEK DENND4C DENR DFFA DGLUCY DHCR24 DHCR7 DHX15 DHX16 DHX30 DHX36 DHX38 DHX9 DIAPH1 DICER1 DIDO1 DIMT1 DIS3 DKC1 DLG1 DLGAP4 DLST DNAAF5 DNAJA1 DNAJA2 DNAJB1 DNAJC1 DNAJC13 DNAJC2 DNAJC7 DNMBP DNMT1 DNTTIP2 DOCK7 DPF2 DPM1 DPP3 DPP9 DPYSL3 DRG2 DSG1 DSG2 DSP DST DSTN DTX3L DVL2 DYM DYNC1H1 DYNC1I2 DYNLL1 DYNLRB1 ECE1 ECH1 ECPAS EDC3 EDC4 EEA1 EEF1A1 EEF1B2 EEF1D EEF1E1 EEF1G EEF2 EFHD1 EFHD2 EFNB1 EFR3A EFTUD2 EGFR EHD1 EHD2 EHD4 EIF2A EIF2AK2 EIF2B3 EIF2S1 EIF2S3 EIF3A EIF3B EIF3C EIF3D EIF3E EIF3G EIF3H EIF3I EIF3J EIF3K EIF3L EIF4A2 EIF4A3 EIF4B EIF4EBP1 EIF4G1 EIF4G2 EIF4G3 EIF4H EIF5 EIF5A EIF5B EIF6 ELAC2 ELAVL1 ELOA ELOVL1 EMC1 EMD EML4 ENO1 ENTR1 EP400 EPB41L2 EPB41L5 EPHA2 EPN1 EPRS1 EPS15 EPS8 EPS8L2 ERBIN ERC1 ERH ERLIN2 ERP29 ERP44 ERRFI1 ESD ESYT1 ETF1 ETFA ETFB EVA1B EWSR1 EXOSC10 EXOSC4 EYA3 EZR FABP5 FADS1 FAF2 FAM120A FAM50A FARP2 FARSA FARSB FASN FBL FBXO22 FDPS FECH FERMT2 FH FHL2 FIP1L1 FKBP15 FKBP1A FKBP4 FKBP8 FLII FLNA FLNB FLNC FLOT1 FMR1 FNDC3B FOSL1 FOXK1 FRG1 FRYL FSCN1 FTSJ3 FUBP1 FUBP3 FUS FXR1 FXR2 FYCO1 G3BP1 G3BP2 G6PD GAGE2D GAGE2E GAGE6 GAK GAPDH GAPVD1 GARRE1 GART GAS2L1 GATA6 GATD3 GBE1 GBF1 GBP1 GCA GCC2 GCLM GCN1 GDI2 GEMIN5 GET3 GFM1 GFPT1 GFPT2 GIGYF2 GJA1 GJC1 GLB1 GLMN GLRX3 GLUD1 GMPS GNAI2 GNAI3 GNAS GNB1 GNB2 GNE GNL1 GNL3 GNL3L GNPDA1 GOLGA2 GOLGA3 GOLGA4 GOLGA5 GOLGB1 GOLT1B GOPC GPD2 GPHN GPRIN1 GRB2 GRHPR GSN GSPT1 GSTK1 GSTO1 GSTP1 GTF2E1 GTF2F2 GTF2I GTPBP4 GTPBP6 GTSF1 GYS1 H1-2 H1-3 H1-4 H1-5 H2AC14 H2BC9 H3-3B H3-7 H4C1 HACD3 HADHA HADHB HARS1 HAT1 HBS1L HCCS HCFC1 HDAC2 HDGF HDLBP HELZ2 HERC4 HGH1 HGS HINT1 HINT2 HIP1R HK1 HLA-C HMGB1 HMGB2 HMMR HMOX2 HNRNPA0 HNRNPA1 HNRNPA2B1 HNRNPA3 HNRNPAB HNRNPC HNRNPDL HNRNPF HNRNPH1 HNRNPH2 HNRNPH3 HNRNPK HNRNPL HNRNPLL HNRNPM HNRNPR HNRNPU HNRNPUL1 HNRNPUL2 HOOK3 HP1BP3 HSD17B10 HSD17B4 HSDL2 HSP90AA1 HSP90AB1 HSP90B1 HSPA1B HSPA4 HSPA5 HSPA6 HSPA9 HSPB1 HSPD1 HSPH1 HUWE1 HYOU1 IARS1 IARS2 ICAM1 IGBP1 IGF2BP1 IGF2BP2 IGF2BP3 IGF2R IK IKBKG IL6ST ILF2 ILF3 ILK IMMT IMPA1 IMPDH2 INA INCENP IPO5 IPO7 IPO8 IPO9 IQGAP1 IRAK1 IRF2BPL IRS1 ISG15 IST1 ISY1 ISYNA1 ITGA2 ITGA3 ITGA6 ITGB1 ITPRID2 IVD JAK1 JPT1 JUND JUP KANK2 KARS1 KCNQ5 KCTD5 KDM1A KDM3B KHDRBS1 KHSRP KIAA1671 KIDINS220 KIF11 KIF13B KIF1B KIF20A KIF21A KIF23 KIF2A KIF2C KIF4A KIF5B KIFAP3 KIFC1 KIRREL1 KLC1 KLC4 KMT2A KPNA1 KPNA2 KPNA3 KPNA4 KPNA6 KPNB1 KRI1 KRT18 KRT6B KYAT3 LAMTOR1 LAP3 LARP1 LARP4 LARP4B LARP7 LARS1 LAS1L LASP1 LAT2 LATS1 LBR LDHA LDHB LEMD3 LENG8 LGALS1 LGALS3 LIMA1 LIMD1 LIN28B LLGL1 LMAN1 LMAN2 LMNA LMNB1 LONP1 LOXL2 LPCAT1 LPP LRCH3 LRPPRC LRRC40 LRRC47 LRRC59 LRRC7 LRRFIP1 LSG1 LSM12 LSM14A LSM3 LSR LSS LTV1 LUC7L2 LUZP1 MACROH2A1 MAGEA4 MAGED2 MAGI1 MAGOHB MAN1B1 MAP1B MAP2 MAP4 MAP7D1 MAPK1 MAPRE1 MARK3 MAT2A MATR3 MBNL1 MCCC1 MCM2 MCM3 MCM4 MCM5 MCM6 MCM7 MCMBP MCRIP1 MCRS1 MCU MDC1 MDN1 MEA1 MEAK7 MED12 METAP1 MFN2 MIA3 MICU1 MID1 MIF MIOS MKI67 MKRN2 MMADHC MOV10 MPDU1 MPDZ MPG MPLKIP MPZL1 MRPL13 MRPL19 MRPL2 MRPL4 MRPS11 MRPS5 MSH6 MSL1 MSN MT-CO2 MT2A MTA1 MTA2 MTDH MTFR1L MTHFD1 MTHFD1L MTMR6 MTREX MVB12A MVP MX1 MYCBP MYDGF MYEF2 MYG1 MYH10 MYH14 MYH9 MYL12A MYL6 MYO1B MYO1C MYO1E MYO6 MYO9B MYOF NAA10 NAA15 NAA30 NAA50 NAMPT NANS NAP1L1 NAP1L4 NAPG NARS1 NASP NAT10 NAV1 NBN NCAPD2 NCAPH NCBP1 NCBP2 NCEH1 NCLN NCOA2 NCOA3 NCOA5 NCOA7 NCOR1 NCOR2 NDC1 NDC80 NDRG3 NDUFA10 NDUFA9 NDUFB4 NDUFS1 NDUFS2 NDUFS3 NDUFS7 NECAP2 NECTIN2 NEDD8 NEK9 NELFA NELFE NFIB NFIC NFKB2 NFS1 NFX1 NHERF1 NIBAN1 NIBAN2 NIFK NIP7 NKAP NKRF NMD3 NME1-NME2 NMT1 NNT NOB1 NOL9 NONO NOP16 NOP2 NOP56 NOP58 NOSIP NOTCH2 NPEPPS NPLOC4 NPM1 NQO1 NR2C2AP NR3C1 NRAS NRDC NSA2 NSDHL NSF NSFL1C NSUN2 NSUN5 NT5DC1 NUCLEOLIN NUDC NUDCD1 NUDCD2 NUDT19 NUDT21 NUDT5 NUF2 NUFIP2 NUMB NUMBL NUP107 NUP133 NUP153 NUP155 NUP160 NUP205 NUP214 NUP35 NUP85 NUP88 NUP98 NUTF2 NXF1 NXF2 OAS3 OCIAD1 OCLN OGA OGDH OGT OLA1 OPTN OSBP OSBPL8 OSBPL9 OTUB1 OTUD4 OXA1L P4HA1 P4HA2 P4HB PA2G4 PABPC1 PABPC4 PABPN1 PACSIN2 PAFAH1B3 PAICS PAK2 PAK4 PALM2AKAP2 PANK4 PAPOLA PAPSS1 PAPSS2 PARD3 PARK7 PARP1 PARP4 PAWR PBDC1 PBK PBXIP1 PC PCBP1 PCBP2 PCCA PCK2 PCMT1 PCNA PCYT1A PDAP1 PDCD11 PDCD5 PDCD6 PDCD6IP PDE12 PDE4DIP PDHA1 PDHB PDIA3 PDIA4 PDIA6 PDLIM1 PDLIM5 PDLIM7 PDS5A PDXDC1 PDZD11 PEBP1 PEF1 PEG10 PEX5 PFAS PFKL PFKP PFN1 PFN2 PGAM1 PGAM5 PGD PGK1 PGLS PGM3 PGRMC1 PGRMC2 PHACTR4 PHB1 PHB2 PHGDH PHLDB2 PHPT1 PIK3R4 PIN1 PITHD1 PITPNB PKN2 PKP2 PKP3 PKP4 PLAA PLCB3 PLCG1 PLCL2 PLD3 PLEC PLEKHA5 PLIN3 PLOD1 PLOD3 PLRG1 PLS3 PLSCR1 PM20D2 PML PMPCA PMPCB PNPLA6 POLD1 POLDIP3 POLR1C POLR1E POLR1G POLR2A POLR2B POP1 POR PPA1 PPAT PPFIA1 PPFIBP1 PPHLN1 PPIA PPIL4 PPIP5K2 PPL PPM1G PPME1 PPP1CA PPP1CB PPP1R12A PPP1R13L PPP1R18 PPP1R2 PPP1R8 PPP1R9B PPP2CA PPP2R1A PPP2R2A PPP2R5D PPP4C PPP4R1 PPP6C PQBP1 PRAF2 PRCC PRDX1 PRDX2 PRDX3 PRDX4 PRDX5 PRDX6 PREP PRKAA1 PRKAR1A PRKAR2A PRKDC PRMT1 PRMT3 PRMT5 PRPF3 PRPF31 PRPF38A PRPF4 PRPF40A PRPF6 PRPF8 PRRC1 PRRC2A PRRC2B PRRC2C PSAT1 PSIP1 PSMA1 PSMC1 PSMC2 PSMC3 PSMC4 PSMC5 PSMC6 PSMD11 PSMD13 PSMD14 PSMD2 PSMD3 PSMD4 PSMD5 PSMD6 PSME1 PSME2 PSME3 PSME3IP1 PSMF1 PSMG1 PSMG3 PSPC1 PTBP1 PTBP3 PTGES3 PTK2 PTPN1 PTPN11 PTPN12 PTPN14 PTPN2 PTPN23 PTRH2 PUF60 PUM1 PURA PURB PVR PXN PYGB PYM1 QKI QRICH1 QTRT2 R3HDM1 RAB10 RAB11B RAB11FIP1 RAB13 RAB14 RAB18 RAB1A RAB1B RAB21 RAB2A RAB32 RAB34 RAB35 RAB3GAP2 RAB5C RAB6A RAB7A RAB8A RABGAP1 RABGGTB RABL3 RAC1 RACGAP1 RACK1 RAD50 RAF1 RAI1 RAI14 RALB RALY RAN RANBP1 RANBP2 RANBP3 RANGAP1 RAP1A RAP1B RARS1 RAVER1 RB1CC1 RBBP4 RBBP6 RBBP7 RBM10 RBM12 RBM12B RBM14 RBM15 RBM17 RBM22 RBM25 RBM26 RBM27 RBM3 RBM39 RBM4 RBM4B RBM5 RBM6 RBM7 RBM8A RBMS1 RBMX RBX1 RC3H1 RCC1 RCC2 RCN1 RDH11 RECQL RELA RELB REPS1 RER1 RFC1 RFC2 RFC3 RFC4 RFX1 RGPD3 RHEB RHOA RHOC RHOG RHPN2 RIF1 RIMOC1 RIN1 RING1 RIPK1 RIPK2 RMDN1 RNF20 RNF5 RNH1 RNMT RO60 ROBO1 RPA1 RPA2 RPA3 RPAP3 RPF2 RPL10A RPL11 RPL12 RPL13 RPL13A RPL14 RPL15 RPL18 RPL18A RPL19 RPL21 RPL22 RPL23 RPL23A RPL24 RPL26 RPL27 RPL27A RPL28 RPL29 RPL3 RPL30 RPL31 RPL34 RPL35A RPL38 RPL4 RPL5 RPL6 RPL7 RPL7A RPL7L1 RPL8 RPL9 RPLP0 RPN1 RPN2 RPRD1A RPRD1B RPRD2 RPS11 RPS12 RPS13 RPS14 RPS15A RPS16 RPS17 RPS18 RPS2 RPS20 RPS21 RPS23 RPS24 RPS25 RPS26 RPS27 RPS27A RPS3 RPS3A RPS4X RPS5 RPS6 RPS6KA3 RPS7 RPS8 RPS9 RPSA RRAGC RRAS RRBP1 RRM1 RRP1 RRP12 RRP8 RSBN1L RSL1D1 RTCB RTF2 RTN1 RTN4 RUFY1 RUVBL1 RUVBL2 S100A10 S100A11 S100A6 S100A9 SACK1D SACK1H SACM1L SAE1 SAFB SAFB2 SAMHD1 SARS2 SART1 SART3 SASS6 SBDS SCAF11 SCAF8 SCAMP1 SCAMP3 SCAMP4 SCD SCFD1 SCRIB SCRN1 SCRN3 SCYL1 SDCBP SDHA SEC11A SEC13 SEC22B SEC23A SEC23B SEC23IP SEC24A SEC24B SEC24C SEC24D SEC31A SEC61A1 SEC61B SEH1L SEMA4C SENP3 SEPTIN10 SEPTIN7 SEPTIN9 SERBP1 SERPINB6 SERPINH1 SF1 SF3A1 SF3A3 SF3B1 SF3B2 SF3B3 SF3B4 SF3B6 SFN SFPQ SFXN1 SFXN3 SH3GL1 SH3GLB1 SHC1 SHMT2 SHROOM3 SIN3A SIPA1L3 SLAIN2 SLC12A2 SLC16A1 SLC1A5 SLC25A11 SLC25A12 SLC25A13 SLC25A22 SLC25A24 SLC25A3 SLC25A5 SLC25A6 SLC30A7 SLC35B2 SLC38A2 SLC39A14 SLC3A2 SLC4A1AP SLC7A5 SLK SLTM SLU7 SMAD3 SMARCA5 SMARCC1 SMARCC2 SMARCE1 SMC1A SMC2 SMC3 SMCHD1 SMG9 SMPD4 SMU1 SNAP23 SNAP29 SND1 SNRNP200 SNRNP70 SNRPD3 SNRPE SNRPF SNRPN SNU13 SNW1 SNX1 SNX12 SNX2 SNX27 SNX3 SNX6 SNX8 SNX9 SON SORBS3 SP1 SPAG9 SPART SPATS2 SPATS2L SPCS2 SPDL1 SPEN SPOUT1 SPR SPRY4 SPTAN1 SPTBN1 SPTLC1 SPTLC2 SQSTM1 SRA1 SRC SREBF1 SRI SRM SRP14 SRP9 SRPK1 SRPK2 SRPRA SRPRB SRRM2 SRRT SRSF1 SRSF10 SRSF11 SRSF2 SRSF3 SRSF6 SRSF7 SRSF9 SS18 SSR3 SSRP1 ST13 STAM STAM2 STAT1 STAT2 STAT3 STAU1 STAU2 STIP1 STK3 STOM STOML2 STRAP STRIP1 STRN STRN4 STT3B STUB1 STX12 STX5 STX7 STXBP3 STXBP4 SUCLA2 SUCLG1 SUGT1 SUMO1 SUMO2 SUN1 SUPT16H SUPT4H1 SUPT5H SUPT6H SVIL SYAP1 SYDE1 SYNE3 SYNGR2 SYNGR3 SYNJ2 SYNM SYNPO TAB2 TACC1 TACC3 TAF15 TAGLN2 TALDO1 TARDBP TARS1 TBC1D15 TBC1D22B TBCA TBCB TBCD TBK1 TBL2 TBL3 TCEA1 TCEAL5 TCF25 TCF3 TCP1 TDRD12 TDRD3 TECR TES TEX264 TFCP2 TFG TFIP11 TFRC THEM6 THOC6 THOP1 THRAP3 THUMPD3 TIAL1 TIMM23 TIMM44 TIMM50 TIPRL TJAP1 TJP1 TJP2 TKT TLN1 TMED10 TMED9 TMEM11 TMEM209 TMEM33 TMEM43 TMF1 TMOD3 TMPO TMUB1 TMX1 TMX2 TNIK TNIP1 TNPO1 TNRC6B TNS3 TOE1 TOM1L2 TOMM22 TOMM40 TOP1 TOP2B TOR1AIP1 TOR4A TOX4 TP53BP1 TP53BP2 TP53RK TPBG TPI1 TPM1 TPM3 TPM4 TPP2 TPR TPRN TPT1 TPX2 TRA2A TRA2B TRAF1 TRAFD1 TRAP1 TRIM25 TRIM28 TRIP10 TRIP11 TRIP12 TRIP13 TRIP6 TRMT1 TRMT112 TRMT1L TRMT6 TRPV2 TSG101 TSLIG3B TSPYL1 TSPYL5 TSR1 TTC1 TTK TUBA1B TUBA1C TUBB TUBB3 TUBB4B TUBB6 TUBB8 TUBG1 TUFM TUT7 TWF1 TWF2 TXLNA TXLNG TXN TXNDC17 TXNDC5 TXNL1 TXNRD1 U2AF2 U2SURP UACA UAP1 UBA1 UBA2 UBA5 UBA6 UBAP2 UBAP2L UBE2D3 UBE2K UBE2M UBE2N UBE4B UBL7 UBR4 UBXN1 UBXN4 UCHL1 UCK2 UFC1 UFD1 UFL1 UGDH UHRF1 UMPS UNC45A UPF1 UQCRC1 UQCRC2 USF2 USO1 USP10 USP14 USP15 USP19 USP24 USP28 USP39 USP5 USP7 USP9X UTP6 UTRN VANGL1 VAPA VAPB VARS1 VASP VCL VCP VCPIP1 VDAC1 VDAC2 VDAC3 VIM VPS11 VPS16 VPS26A VPS35 VPS37C VPS4B VPS51 VTA1 VTI1B WAPL WARS1 WASF2 WBP11 WBP2 WDR1 WDR26 WDR36 WDR4 WDR43 WDR44 WDR46 WDR62 WDR77 WNK1 WTAP XPO1 XPO5 XPOT XRCC5 XRCC6 XRN1 XRN2 YAP1 YARS1 YBX1 YBX3 YIF1A YIPF5 YLPM1 YTHDC2 YTHDF1 YTHDF2 YTHDF3 YWHAB YWHAE YWHAG YWHAH YWHAQ YWHAZ ZC3H14 ZC3H4 ZC3HAV1L ZDHHC17 ZDHHC5 ZFPL1 ZFR ZNF207 ZNF217 ZNF326 ZNF512B ZNF609 ZNF638 ZNFX1 ZNRD2 ZPR1 ZRANB2 ZSWIM8 ZW10 ZYX

Column: ADVS-12-e02269-s007.xlsx-22B_vs_H2O2-Gene_Name
Genes (1873): AAK1 AARS1 AARS2 ABCD1 ABCE1 ABCF1 ABCF2 ABCF3 ABI1 ABRAXAS2 ACAA2 ACACA ACAD9 ACADVL ACAT1 ACAT2 ACBD3 ACIN1 ACLY ACO2 ACOT2 ACOT7 ACOT9 ACP1 ACSL3 ACSL4 ACTB ACTC1 ACTL6A ACTR1A ACTR2 ACTR3 ADAM9 ADAR ADRM1 ADSL ADSS2 AFAP1 AFDN AFG3L2 AGFG1 AGO2 AGTRAP AHCTF1 AHCY AHCYL1 AHNAK AHNAK2 AHSA1 AIFM1 AIMP1 AIMP2 AIP AK1 AK2 AKAP1 AKAP12 AKAP13 AKAP8 AKAP8L AKAP9 AKT1S1 ALDH16A1 ALDH18A1 ALDH4A1 ALDH7A1 ALDH9A1 ALDOA ALDOC ALYREF AMOT AMOTL2 AMPD2 ANKFY1 ANKHD1 ANKLE2 ANKRD17 ANKRD28 ANKZF1 ANLN ANP32E ANXA1 ANXA11 ANXA2 ANXA4 ANXA5 ANXA7 AP1G1 AP1M1 AP1M2 AP2A1 AP2B1 AP2M1 AP3B1 AP3M1 AP3S1 APEH APEX1 API5 APIP APLP2 APP APPL1 APRT ARCN1 ARF1 ARF4 ARF5 ARFGEF1 ARFGEF2 ARHGDIA ARHGEF10 ARHGEF12 ARHGEF2 ARID1A ARID1B ARL1 ARL3 ARL6IP4 ARL8A ARPC1B ARPC2 ARPC3 ARPC4 ASAP2 ASCC2 ASNS ATAD1 ATAD2 ATAD3A ATAD3B ATG3 ATG4B ATG7 ATL3 ATP13A1 ATP1A1 ATP2A2 ATP2B1 ATP2B4 ATP2C1 ATP5F1A ATP5F1B ATP5F1C ATP5MG ATP5MK ATP5PB ATP5PO ATP6V0D1 ATP6V1A ATP6V1B2 ATP6V1E1 ATP6V1G1 ATRX ATXN2 ATXN2L AURKA AXL BAG3 BAG5 BAG6 BAIAP2 BAIAP2L1 BASP1 BAZ1B BCAP31 BCAR1 BCAS2 BCAT1 BCL3 BCL9L BEGAIN BET1 BID BLM BLVRB BMP2K BOD1L1 BOLA2 BPHL BPNT1 BRAT1 BRIX1 BUB3 BUD23 BZW1 C5orf24 C8orf33 CACYBP CAD CALD1 CALM2 CALR CAMK2D CAMSAP1 CAND1 CANX CAP1 CAP2 CAPG CAPN1 CAPN2 CAPNS1 CAPRIN1 CAPZA1 CAPZA2 CAPZB CARM1 CARS1 CAST CAT CAV1 CAVIN1 CBL CBLL1 CBR1 CBS CBX3 CBX5 CCAR1 CCAR2 CCDC50 CCDC6 CCDC85C CCDC9 CCNK CCT2 CCT3 CCT4 CCT5 CCT6A CCT7 CCT8 CD151 CD2AP CD2BP2 CD44 CDC123 CDC20 CDC37 CDC40 CDC42 CDC42BPB CDC42EP1 CDC5L CDC73 CDCA2 CDCP1 CDH2 CDK11A CDK12 CDK4 CDK5RAP2 CDK6 CDK9 CDKAL1 CDV3 CEBPB CELF1 CENPF CEP170 CEP97 CFL1 CGAS CGN CHCHD3 CHD4 CHEK1 CHERP CHMP5 CHORDC1 CIAPIN1 CIRBP CISD2 CKAP2L CKB CLASP1 CLASP2 CLIC1 CLIC4 CLINT1 CLIP1 CLNS1A CLPB CLPP CLPTM1 CLTA CLTB CLTC CLUH CMAS CMPK1 CMTR1 CNBP CNN2 CNOT1 CNOT12 CNOT2 CNOT3 COBLL1 COIL COLGALT1 COMT COPA COPB1 COPB2 COPE COPG1 COPS2 COPS3 COPZ1 CORO1B CORO1C COTL1 COX20 COX5A COXFA4 CPNE3 CPNE8 CPSF6 CPSF7 CPT1A CPVL CREB1 CRIP2 CRK CRKL CROCC CRYZ CS CSDE1 CSE1L CSK CSNK2A2 CSRP1 CSRP2 CSTB CSTF1 CSTF2 CSTF2T CSTF3 CTBP1 CTBP2 CTNNA1 CTNNB1 CTNND1 CTPS1 CTSB CTSD CTTN CTTNBP2NL CUL4B CYFIP1 CYP51A1 DAD1 DAP3 DARS1 DARS2 DAZAP1 DBN1 DBNL DCAF13 DCBLD2 DCTN1 DCTN2 DCTN3 DCTN4 DCTPP1 DDB1 DDOST DDRGK1 DDX1 DDX17 DDX21 DDX24 DDX27 DDX31 DDX39A DDX39B DDX3X DDX42 DDX46 DDX47 DDX5 DDX52 DDX6 DECR1 DEK DENND4C DFFA DHCR24 DHCR7 DHX15 DHX16 DHX30 DHX36 DHX38 DHX9 DIAPH1 DICER1 DIDO1 DIMT1 DIS3 DKC1 DLG1 DLGAP4 DLST DNAAF5 DNAJA1 DNAJB1 DNAJC1 DNAJC11 DNAJC13 DNAJC2 DNAJC9 DNMBP DNMT1 DNTTIP2 DOCK7 DPF2 DPM1 DPP3 DPP9 DPYSL3 DRG1 DRG2 DSG1 DSG2 DSP DST DSTN DTX3L DVL2 DYM DYNC1H1 DYNC1I2 DYNLL1 DYNLRB1 ECE1 ECH1 ECPAS EDC3 EDC4 EEA1 EEF1A1 EEF1B2 EEF1D EEF1E1 EEF1G EEF2 EFHD1 EFHD2 EFNB1 EFR3A EFTUD2 EGFR EHD1 EHD2 EHD4 EIF2A EIF2B3 EIF2S1 EIF2S3 EIF3A EIF3B EIF3C EIF3D EIF3E EIF3G EIF3H EIF3I EIF3J EIF3K EIF3L EIF4A2 EIF4A3 EIF4B EIF4EBP1 EIF4G1 EIF4G2 EIF4G3 EIF4H EIF5 EIF5A EIF5B EIF6 ELAC2 ELAVL1 ELOA ELOC ELOVL1 EMD EML4 ENO1 ENTR1 EP400 EPB41L2 EPB41L5 EPHA2 EPN1 EPRS1 EPS15 EPS8 EPS8L2 ERBIN ERC1 ERH ERLIN2 ERP29 ERP44 ERRFI1 ESD ESYT1 ETF1 ETFA ETFB EVA1B EWSR1 EXOSC10 EXOSC3 EXOSC4 EYA3 EZR FABP5 FADS1 FAF2 FAM120A FAM50A FARP2 FARSA FARSB FASN FBL FBXO22 FDPS FECH FERMT2 FH FHL2 FIP1L1 FKBP15 FKBP1A FKBP4 FKBP8 FLII FLNA FLNB FLNC FLOT1 FMR1 FNDC3B FOSL1 FOXK1 FRG1 FRYL FSCN1 FTSJ3 FUBP1 FUBP3 FUS FXR1 FXR2 FYCO1 G3BP1 G3BP2 G6PD GAGE2D GAGE2E GAGE6 GAK GAPDH GAPVD1 GARRE1 GART GAS2L1 GATA6 GATAD2B GBE1 GBF1 GBP1 GCA GCC2 GCLM GCN1 GDI2 GEMIN5 GET3 GFM1 GFPT1 GFPT2 GIGYF2 GJA1 GJC1 GLB1 GLMN GLRX3 GLUD1 GMPS GNAI2 GNAI3 GNAS GNB1 GNB2 GNE GNL1 GNL3 GNL3L GNPDA1 GOLGA2 GOLGA3 GOLGA4 GOLGA5 GOLGB1 GOLT1B GOPC GPD2 GPHN GPRIN1 GRB2 GRHPR GSN GSPT1 GSTK1 GSTO1 GSTP1 GTF2E1 GTF2F2 GTF2I GTPBP4 GTPBP6 GTSF1 GYS1 H1-2 H1-3 H1-4 H1-5 H2AC14 H2BC9 H3-3B H3-7 H4C1 HACD3 HADHA HADHB HAT1 HBS1L HCCS HCFC1 HDAC2 HDGF HDHD5 HDLBP HELZ2 HERC4 HGH1 HGS HINT1 HINT2 HIP1R HK1 HLA-C HM13 HMGB1 HMGB2 HMMR HMOX2 HNRNPA0 HNRNPA1 HNRNPA2B1 HNRNPA3 HNRNPAB HNRNPC HNRNPDL HNRNPF HNRNPH1 HNRNPH2 HNRNPH3 HNRNPK HNRNPL HNRNPLL HNRNPM HNRNPR HNRNPU HNRNPUL1 HNRNPUL2 HOOK3 HP1BP3 HSD17B10 HSD17B4 HSDL2 HSP90AA1 HSP90AB1 HSP90B1 HSPA1B HSPA4 HSPA5 HSPA6 HSPA9 HSPB1 HSPD1 HSPH1 HUWE1 HYOU1 IARS1 IARS2 IDH3A IGBP1 IGF2BP1 IGF2BP2 IGF2BP3 IGF2R IK IKBKG IL6ST ILF2 ILF3 ILK IMMT IMPA1 IMPDH2 INA INCENP IPO5 IPO7 IPO8 IPO9 IQGAP1 IRAK1 IRF2BPL IRS1 ISG15 IST1 ISY1 ISYNA1 ITGA2 ITGA3 ITGA6 ITGB1 ITPRID2 IVD JAK1 JPT1 JUND JUP KANK2 KARS1 KCNQ5 KCTD5 KDM1A KDM3B KHDRBS1 KHSRP KIAA1671 KIF11 KIF13B KIF1B KIF20A KIF21A KIF23 KIF2A KIF2C KIF4A KIF5B KIFAP3 KIRREL1 KLC1 KLC4 KMT2A KPNA1 KPNA2 KPNA3 KPNA4 KPNA6 KPNB1 KRT18 KRT6B KYAT3 LAMP1 LAMTOR1 LAP3 LARP1 LARP4 LARP4B LARP7 LARS1 LAS1L LASP1 LAT2 LBR LDHA LDHB LEMD3 LENG8 LGALS1 LGALS3 LIMA1 LIMD1 LIN28B LLGL1 LMAN2 LMNA LMNB1 LONP1 LOXL2 LPCAT1 LPP LRCH3 LRPPRC LRRC40 LRRC47 LRRC59 LRRC7 LRRFIP1 LSG1 LSM12 LSM14A LSM3 LSR LSS LTV1 LUC7L2 LUZP1 MACROH2A1 MAGEA4 MAGED2 MAGI1 MAGOHB MAN1B1 MAP1B MAP2 MAP2K3 MAP4 MAP7D1 MAPK1 MAPRE1 MARCKSL1 MARK3 MAT2A MATR3 MBOAT7 MCCC1 MCM2 MCM3 MCM4 MCM5 MCM6 MCM7 MCRIP1 MCRS1 MCU MDC1 MDN1 MEA1 MEAK7 MED12 METAP1 MFN2 MIA2 MIA3 MICU1 MID1 MIF MIOS MKI67 MKRN2 MMADHC MON2 MOV10 MPDU1 MPDZ MPG MPLKIP MPZL1 MRPL13 MRPL19 MRPL2 MRPL39 MRPL4 MRPS11 MRPS22 MRPS5 MSH6 MSL1 MSN MT-CO2 MT2A MTA1 MTA2 MTDH MTFR1L MTHFD1 MTHFD1L MTMR6 MTREX MVB12A MVP MYCBP MYEF2 MYG1 MYH10 MYH14 MYH9 MYL12A MYL6 MYO1B MYO1C MYO1E MYO6 MYO9B MYOF NAA10 NAA15 NAA30 NAA50 NACA NAMPT NANS NAP1L1 NAP1L4 NAPG NARS1 NASP NAT10 NAV1 NBN NCAPD2 NCAPH NCBP1 NCBP2 NCEH1 NCLN NCOA2 NCOA3 NCOA5 NCOA7 NCOR1 NCOR2 NDC1 NDC80 NDRG3 NDUFA10 NDUFA9 NDUFB4 NDUFS1 NDUFS3 NDUFS7 NECAP2 NECTIN2 NEDD8 NEK9 NELFA NELFE NFIB NFIC NFKB2 NFS1 NFX1 NHERF1 NIBAN1 NIBAN2 NIFK NIP7 NKAP NKRF NMD3 NME1-NME2 NMT1 NNT NOB1 NOL9 NONO NOP2 NOP56 NOP58 NOSIP NOTCH2 NPEPPS NPLOC4 NPM1 NQO1 NR2C2AP NR3C1 NRAS NRDC NSDHL NSF NSFL1C NSUN2 NSUN5 NT5DC1 NUCLEOLIN NUDC NUDCD1 NUDCD2 NUDT19 NUDT21 NUDT5 NUF2 NUFIP2 NUMB NUMBL NUP107 NUP133 NUP153 NUP155 NUP160 NUP205 NUP214 NUP35 NUP88 NUP98 NUTF2 NXF2 OAS3 OCIAD1 OCLN OGA OGDH OGT OSBP OSBPL8 OSBPL9 OTUB1 OTUD4 OXA1L P4HA1 P4HB PA2G4 PABPC1 PABPC4 PABPN1 PACSIN2 PAFAH1B3 PAICS PAK2 PAK4 PALM2AKAP2 PANK4 PAPOLA PAPSS1 PAPSS2 PARD3 PARK7 PARP1 PARP4 PBDC1 PBK PBXIP1 PC PCBP1 PCBP2 PCCA PCM1 PCMT1 PCNA PCYT1A PDAP1 PDCD11 PDCD5 PDCD6 PDCD6IP PDE12 PDE4DIP PDHA1 PDHB PDIA3 PDIA4 PDIA6 PDLIM1 PDLIM5 PDLIM7 PDP1 PDS5A PDXDC1 PDZD11 PEBP1 PEF1 PEG10 PELO PEX5 PFAS PFKL PFKP PFN1 PFN2 PGAM1 PGAM5 PGD PGK1 PGLS PGM3 PGRMC1 PGRMC2 PHACTR4 PHB1 PHB2 PHGDH PHLDB2 PHPT1 PIK3R4 PIN1 PITHD1 PITPNB PKN2 PKP2 PKP3 PKP4 PLAA PLCB3 PLCG1 PLCL2 PLD3 PLEC PLEKHA5 PLIN3 PLRG1 PLS3 PLSCR1 PM20D2 PML PMPCA PMPCB PNN PNO1 PNPLA6 POLDIP3 POLR1C POLR1E POLR1G POLR2A POLR2B POP1 POR PPA1 PPAT PPFIA1 PPFIBP1 PPHLN1 PPIA PPIB PPIL4 PPL PPM1G PPME1 PPP1CA PPP1CB PPP1R12A PPP1R13L PPP1R18 PPP1R2 PPP1R8 PPP1R9B PPP2CA PPP2R1A PPP2R5D PPP4C PPP4R1 PPP6C PQBP1 PRAF2 PRCC PRDX1 PRDX2 PRDX3 PRDX4 PRDX5 PRDX6 PREP PRKAA1 PRKAR1A PRKAR2A PRKDC PRMT1 PRMT5 PRPF19 PRPF3 PRPF31 PRPF38A PRPF4 PRPF40A PRPF6 PRPF8 PRRC1 PRRC2A PRRC2B PRRC2C PSAT1 PSIP1 PSMC1 PSMC2 PSMC3 PSMC4 PSMC5 PSMC6 PSMD11 PSMD13 PSMD14 PSMD2 PSMD3 PSMD4 PSMD5 PSMD6 PSMD7 PSME1 PSME2 PSME3 PSME3IP1 PSMF1 PSMG1 PSMG3 PSPC1 PTBP1 PTBP3 PTGES3 PTK2 PTPN1 PTPN11 PTPN14 PTPN2 PTPN23 PTRH2 PUF60 PUM1 PURA PURB PXN PYGB PYM1 QKI QRICH1 QTRT2 R3HDM1 RAB10 RAB11B RAB11FIP1 RAB13 RAB14 RAB18 RAB1A RAB1B RAB21 RAB2A RAB32 RAB34 RAB35 RAB3GAP2 RAB5C RAB6A RAB7A RAB8A RABGAP1 RABL3 RAC1 RACGAP1 RACK1 RAD50 RAF1 RAI1 RAI14 RALB RALY RAN RANBP1 RANBP2 RANBP3 RANGAP1 RAP1A RAP1B RARS1 RAVER1 RB1CC1 RBBP4 RBBP6 RBBP7 RBM10 RBM12 RBM14 RBM15 RBM17 RBM22 RBM25 RBM26 RBM27 RBM3 RBM39 RBM4 RBM4B RBM5 RBM6 RBM7 RBM8A RBMS1 RBMX RBX1 RC3H1 RCC1 RCC2 RDH11 RECQL RELA RELB REPS1 RER1 RFC1 RFC2 RFC3 RFC4 RFX1 RGPD3 RHOA RHOC RHOG RHPN2 RIF1 RIMOC1 RIN1 RING1 RIPK1 RIPK2 RMDN1 RNF20 RNF5 RNH1 RNMT RO60 RPA1 RPA2 RPA3 RPAP3 RPF2 RPL10A RPL11 RPL12 RPL13 RPL13A RPL14 RPL15 RPL18 RPL18A RPL19 RPL21 RPL22 RPL23 RPL23A RPL24 RPL26 RPL27A RPL28 RPL29 RPL3 RPL30 RPL31 RPL34 RPL35A RPL38 RPL4 RPL5 RPL6 RPL7 RPL7A RPL7L1 RPL8 RPL9 RPLP0 RPN1 RPN2 RPRD1A RPRD1B RPRD2 RPS11 RPS12 RPS13 RPS14 RPS15A RPS16 RPS17 RPS18 RPS2 RPS20 RPS21 RPS23 RPS24 RPS25 RPS26 RPS27 RPS27A RPS3 RPS3A RPS4X RPS5 RPS6 RPS6KA3 RPS7 RPS8 RPS9 RPSA RRAGC RRAS RRAS2 RRBP1 RRM1 RRP1 RRP12 RRP8 RSBN1L RSL1D1 RTCB RTF2 RTN1 RTN4 RUFY1 RUVBL1 RUVBL2 S100A10 S100A11 S100A6 S100A9 SACK1D SACM1L SAE1 SAFB SAFB2 SAMHD1 SAR1A SARS2 SART1 SART3 SASS6 SBDS SCAF11 SCAF8 SCAMP3 SCAMP4 SCD SCFD1 SCRIB SCRN1 SCRN3 SCYL1 SDCBP SDHA SEC11A SEC13 SEC22B SEC23A SEC23B SEC23IP SEC24A SEC24B SEC24C SEC24D SEC31A SEC61B SEH1L SEMA4C SENP3 SEPTIN10 SEPTIN7 SEPTIN9 SERBP1 SERPINH1 SF1 SF3A1 SF3A3 SF3B1 SF3B2 SF3B3 SF3B6 SFN SFPQ SFXN1 SFXN3 SH3GL1 SH3GLB1 SH3PXD2B SHC1 SHMT2 SHROOM3 SIN3A SIPA1L3 SLAIN2 SLC12A2 SLC16A1 SLC1A5 SLC25A1 SLC25A11 SLC25A12 SLC25A13 SLC25A22 SLC25A24 SLC25A3 SLC25A5 SLC25A6 SLC2A1 SLC30A7 SLC35B2 SLC38A2 SLC39A14 SLC3A2 SLC4A1AP SLC7A5 SLK SLTM SLU7 SMAD3 SMARCA5 SMARCC1 SMARCC2 SMARCE1 SMC1A SMC2 SMC3 SMCHD1 SMG9 SMPD4 SMU1 SNAP23 SNAP29 SND1 SNRNP200 SNRNP70 SNRPD1 SNRPD3 SNRPE SNRPN SNU13 SNW1 SNX1 SNX2 SNX27 SNX3 SNX6 SNX8 SNX9 SON SORBS3 SP1 SPAG9 SPART SPATS2 SPATS2L SPCS2 SPCS3 SPDL1 SPEN SPOUT1 SPR SPRY4 SPTAN1 SPTBN1 SPTLC1 SPTLC2 SQSTM1 SRA1 SRC SREBF1 SRI SRM SRP14 SRP9 SRPK1 SRPK2 SRPRA SRPRB SRRM2 SRRT SRSF1 SRSF11 SRSF2 SRSF3 SRSF6 SRSF7 SRSF9 SS18 SSR3 SSR4 SSRP1 ST13 STAM STAM2 STAT1 STAT2 STAT3 STAU1 STAU2 STIP1 STK3 STOM STOML2 STRAP STRIP1 STRN STRN4 STT3B STUB1 STX12 STX4 STX5 STX7 STXBP3 STXBP4 SUCLA2 SUCLG1 SUGP2 SUGT1 SUMO1 SUMO2 SUN1 SUPT16H SUPT4H1 SUPT5H SUPT6H SVIL SYAP1 SYDE1 SYNE3 SYNGR2 SYNGR3 SYNJ2 SYNM SYNPO TAB2 TACC1 TACC3 TAF15 TAGLN2 TALDO1 TAP2 TARDBP TARS1 TBC1D15 TBC1D22B TBCA TBCB TBCD TBK1 TBL2 TCEA1 TCEAL5 TCF25 TCF3 TCOF1 TCP1 TDRD12 TDRD3 TECR TES TEX264 TFCP2 TFG TFIP11 TFRC THEM6 THOC6 THOP1 THRAP3 THUMPD3 TIAL1 TIMM23 TIMM44 TIMM50 TIPRL TJAP1 TJP1 TJP2 TKT TLN1 TMED10 TMED9 TMEM11 TMEM209 TMEM33 TMEM43 TMF1 TMOD3 TMPO TMUB1 TMX1 TMX2 TNIK TNIP1 TNPO1 TNRC6B TNS3 TOE1 TOMM22 TOMM40 TOP1 TOP2B TOR1AIP1 TOR4A TP53BP1 TP53BP2 TP53RK TPBG TPI1 TPM1 TPM3 TPM4 TPP2 TPR TPRN TPT1 TPX2 TRA2A TRA2B TRAF1 TRAFD1 TRAP1 TRIM25 TRIM28 TRIP10 TRIP11 TRIP12 TRIP13 TRIP6 TRMT1 TRMT10C TRMT112 TRMT1L TRPV2 TSG101 TSLIG3B TSPYL1 TSPYL5 TSR1 TTC1 TTK TUBA1B TUBA1C TUBB TUBB3 TUBB4B TUBB6 TUBB8 TUBG1 TUFM TUT7 TWF1 TWF2 TXLNA TXLNG TXN TXNDC17 TXNDC5 TXNL1 TXNRD1 U2AF2 U2SURP UACA UAP1 UBA1 UBA2 UBAP2 UBAP2L UBE2D3 UBE2K UBE2M UBE2N UBE4B UBL7 UBR4 UBXN1 UBXN4 UCHL1 UCK2 UFC1 UFD1 UFL1 UGDH UHRF1 UMPS UNC45A UPF1 UPP1 UQCRC1 UQCRC2 USF2 USO1 USP10 USP14 USP15 USP19 USP24 USP28 USP39 USP5 USP7 USP9X UTP18 UTP6 UTRN VANGL1 VAPA VAPB VARS1 VASP VCL VCP VCPIP1 VDAC1 VDAC2 VDAC3 VIM VPS11 VPS16 VPS26A VPS35 VPS37C VPS4B VPS51 VTA1 VTI1B WAPL WARS1 WASF2 WBP11 WBP2 WDR1 WDR26 WDR36 WDR4 WDR43 WDR44 WDR46 WDR5 WDR62 WDR77 WNK1 WTAP XPO1 XPO5 XPOT XRCC5 XRCC6 XRN1 XRN2 YAP1 YARS1 YBX1 YBX3 YIF1A YIPF5 YLPM1 YTHDC2 YTHDF1 YTHDF2 YTHDF3 YWHAB YWHAE YWHAG YWHAH YWHAQ YWHAZ ZC3H14 ZC3H4 ZC3HAV1L ZDHHC17 ZDHHC5 ZFPL1 ZFR ZNF207 ZNF217 ZNF326 ZNF512B ZNF609 ZNF638 ZNFX1 ZNRD2 ZPR1 ZRANB2 ZSWIM8 ZYX
